Paper: PMC12093086
Source: Rummagene, which extracts columns of genes from supplementary tables. Genes are given as human symbols even where the study used another organism, and not in the table's order.

Column: Supplementary_Data3.xlsx-Supplementary_Data_S1-Table_SIII_Summary_of_differential_genes_logfc
Genes (1019): ABCA10 ABCA13 ABCA5 ABCB1 ABCD2 ABLIM1 ABTB2 ACKR2 ADA ADAM11 ADAMTS7 ADCY6 ADGRG3 ADM ADPRHL1 AGL AGMAT AHDC1 AHSP AIG1 AIM2 AKAP5 AKAP6 AKNAD1 ALAS2 AMDHD1 AMH AMOTL1 ANK3 ANKEF1 ANKRD13B ANKRD31 ANKRD44 ANKRD49 ANKRD50 ANKRD55 ANLN AOX1 APC2 APCDD1 APOC1 AQP1 AQP3 ARHGAP23 ARHGAP29 ARHGAP33 ARHGEF17 ARHGEF40 ARL14 ARL4A ARL6 ARL9 ARSD ARSG ART4 ARVCF ASAH2 ASAH2B ASAP2 ASB14 ASNS ASPM ATAT1 ATF3 ATG9B ATN1 ATP2A1 AUNIP AURKB AUTS2 AZU1 B3GNT5 B4GALT6 BAALC BAG2 BAHCC1 BBS12 BCAM BCL2A1 BCL7A BEX2 BEX5 BIN2 BIRC3 BMP1 BMP2 BMPR1A BPI BRCA1 BTBD3 BTLA BUB1B BYSL C1QA C1QB C1QTNF4 C20orf96 C21orf58 C2orf15 C5orf63 CA1 CACNB3 CADM1 CAMK2N1 CAPN11 CAPN12 CAPSL CARMIL1 CASKIN2 CASTOR2 CATSPERH CBFA2T3 CBX2 CBX7 CCDC102B CCDC110 CCDC150 CCDC152 CCDC88A CCDC9B CCN2 CCNA2 CCNB2 CCNE2 CCNJL CCR6 CCR7 CCR9 CCSER1 CD109 CD177 CD19 CD274 CD34 CD48 CDC25A CDC25C CDC42SE2 CDC45 CDC6 CDCA2 CDCA3 CDCA5 CDCA7 CDCA8 CDK18 CDK2AP1 CDK6 CDK9 CDKN1A CDT1 CEACAM6 CEACAM8 CEL CELSR2 CENPF CENPI CENPM CENPU CENPW CEP120 CEP15 CEP295NL CEP85L CERCAM CFAP251 CFAP58 CHAF1B CHDH CHEK1 CHMP7 CIT CKAP2L CLEC11A CLEC14A CLIP2 CLIP4 CLNK CLSPN CMBL CNRIP1 CNTLN COL5A1 COL7A1 CORO6 COTL1 CPEB1 CPM CPNE2 CPNE7 CPXM1 CRB3 CREBL2 CRISPLD1 CRLF1 CRLF2 CSF3R CSNK1G3 CSRP2 CTDSPL CTNNAL1 CTSE CTSG CUEDC1 CUX1 CXCR5 CYFIP1 CYGB CYP2J2 CYP2U1 CYP4F3 CYTL1 DAGLB DBN1 DDAH2 DDIT4L DDO DEFA3 DENND2C DENND2D DEPDC1B DEPP1 DIAPH3 DIPK1A DIPK1B DKK3 DLC1 DLEC1 DLG4 DLGAP2 DNAH8 DNAJC24 DNM1 DNMT3B DNTT DOCK1 DOK3 DOT1L DPEP1 DPYSL3 DRC11 DRC2 DRC7 DSCC1 DTD1 DTL DTWD2 DUSP6 DYRK3 DYSF E2F1 E2F2 E2F7 E2F8 EBF1 ECM1 EFNB1 EFR3B EGFL7 ELANE EMID1 EMILIN1 EML4 EML5 EMP1 ENDOU ENG ENPP1 ENPP5 ENTREP3 EPB42 EPCAM EPDR1 EPHA4 EPHB3 EPHB4 EPHX1 EPS8L2 EPX ERFE ERG ESPL1 ETS1 ETS2 ETV5 EXO1 EYA2 F2RL3 FADS1 FADS2 FAM20C FAM227B FANCI FAS FASN FAXDC2 FBXO2 FBXO43 FCMR FCRL3 FERMT2 FES FGD1 FHL1 FLACC1 FLT3 FMO4 FOSL1 FOXM1 FPGS FRMD4B FRMPD3 FSCN1 FUT4 FZD1 GAB1 GAB2 GAD1 GADL1 GAL3ST4 GALNT10 GALNT11 GALNT14 GAPDH GAS2L3 GAS7 GATA1 GDF7 GFI1 GFI1B GIN1 GINS2 GINS3 GIPR GJC1 GLIPR1L2 GLS2 GMPR GNA12 GNA15 GNAO1 GPC2 GPR137C GPR15 GPR157 GPR173 GPR176 GPR183 GPR55 GPR65 GPRC5C GPRIN1 GPSM1 GPX1 GRAP2 GRB10 GRID2IP GRIK5 GSN GTF2IRD1 GTSE1 GUCY1A1 GUCY1B1 GYPA GYPB H1-0 H1-5 H1-6 H2AC11 H2AC12 H2AC13 H2AC14 H2AC17 H2AC25 H2AX H2BC12 H2BC13 H2BC14 H2BC17 H2BC21 H3C10 H3C12 H3C2 H3C3 H3C7 H3C8 H4C1 H4C14 H4C9 HABP4 HACD1 HAP1 HASPIN HBA1 HBA2 HBB HBD HBEGF HBG2 HBM HCAR3 HGF HHIP HJURP HKDC1 HLX HMGA2 HMHB1 HMOX2 HOOK1 HOXB2 HOXB7 HRH2 HROB HSPA12A HSPB1 HSPG2 HTRA3 ICAM4 ICOSLG IFIT1B IFITM3 IGF2BP2 IGFBP7 IGIP IGLL1 IGSF3 IKZF3 IL17RB IL17RC IL1B IL23A IL27RA IL3RA IL4R IL5RA IL7 INKA1 INSR IQCJ-SCHIP1 IQGAP3 IQSEC2 ISCU ITGA3 ITGA5 ITGA9 ITSN1 JAG1 JAM3 JCAD JHY JUP KANK2 KAZALD1 KBTBD3 KCNJ2 KCNK17 KCNMB1 KCTD11 KCTD15 KDM7A KEL KIAA0408 KIF14 KIF15 KIF17 KIF18B KIF20A KIF21A KIF24 KIF26A KIF2C KIF3C KIF4A KIF5C KIF7 KIFC1 KLF1 KLHL27 KLHL32 KLHL34 KREMEN1 LAMA3 LAMB2 LAT2 LCN2 LCN6 LDLR LGALS9 LGR5 LHFPL6 LILRA2 LILRB2 LIPC LMO2 LRP3 LRP4 LRP5 LRRC14B LRRC3B LRRC69 LRRIQ3 LRRK1 LTBR LTF MACROH2A1 MAML3 MAP1A MAP1S MAP2K3 MAP9 MARVELD1 MATCAP1 MBOAT2 MBOAT7 MCEE MCEMP1 MCM10 MCM2 MCM4 MCM7 MDFIC MDK ME3 MED12L MEF2D MELK MELTF METTL18 MEX3A MFAP2 MFSD2B MGAM MGAT5B MGST2 MICALL2 MICU3 MID2 MINDY4 MITD1 MKI67 MLC1 MLXIP MMP25 MMP8 MMP9 MN1 MOCS2 MPIG6B MPO MPP1 MPST MPZL3 MSC MSH5 MSRB3 MSX1 MTCL2 MTCL3 MTSS2 MUC4 MXD3 MYB MYBL2 MYCN MYL4 MYL6B MYLK MYO10 MYO15B MYO18B MYO1D MYO5C NACA2 NAP1L2 NAP1L3 NAV1 NBR1 NCAPG NCAPH NCF4 NCK2 NCR3 NDFIP1 NDST1 NECTIN2 NEDD4 NEFL NEGR1 NEK11 NEU4 NEURL1B NEXMIF NFE2 NFE2L3 NFIC NFIX NHSL1 NHSL3 NID2 NMRK1 NOS1AP NPPC NPR1 NPR3 NPY NR6A1 NREP NRM NRP1 NRXN2 NRXN3 NSMCE3 NT5DC2 NUGGC NUSAP1 NYNRIN OLFM4 OPRK1 OR2B6 ORC1 ORC6 OSBP2 OSGEPL1 OSTM1 OTUD7B OXNAD1 P2RX1 P2RY10 P4HA2 PACRG PACSIN3 PAIP2B PAK3 PALD1 PALM PANX2 PARVA PATJ PCDHB14 PCDHGA11 PCDHGC4 PCDHGC5 PCED1B PCGF5 PCLAF PDCD4 PDE8B PDGFA PDLIM5 PDLIM7 PERP PGLYRP1 PGPEP1 PHETA2 PHLPP1 PIMREG PIP4K2A PIP4K2C PKD2 PKIA PKLR PKMYT1 PKN3 PLA2G15 PLAAT2 PLAAT3 PLAAT4 PLAU PLCD3 PLCE1 PLCXD1 PLEKHA1 PLEKHB1 PLEKHG4B PLK1 PLLP PLVAP PLXNB1 PLXNB2 PLXND1 POC1A POF1B POLE POLE2 POLQ POU5F1B PPFIBP2 PPM1H PPP1R2C PPP1R3G PPT2 PRAM1 PRC1 PRG2 PRKN PROM1 PROSER2 PRR11 PRRC2A PRRT4 PRSS16 PRSS57 PRTN3 PRUNE2 PSD3 PSMA8 PTGES3L PTGES3L-AARSD1 PTK7 PTPN14 PTPN22 PTPRE PTPRF PXDN PXMP2 PYROXD1 QPRT QTGAL RAB13 RAB17 RAB29 RAB39B RAB3IL1 RAC3 RAD51 RAD54L RADIL RADX RAG1 RAG2 RAP1GAP RAPGEF3 RASD1 RASGRP1 RASGRP3 RASSF10 RASSF6 RBL2 RBMS2 RCAN3 RECQL4 REDIC1 REXO5 RGPD4 RGS12 RGS7 RHAG RHBDF1 RHCE RIBC2 RIC3 RIGI RILP RINL RIPOR3 RLN2 RMDN2 RNF32 RORA RPS6KA6 RRM2 RTKN RTP5 RUSC2 RWDD2A RYR3 S100A1 SAMD12 SAMD3 SAPCD1 SCARB1 SCARF1 SCCPDH SCD5 SCIN SCML2 SCN1B SDC2 SDHAF3 SDR16C5 SDR42E1 SDR42E2 SEC11C SEC14L4 SEL1L3 SELENBP1 SELENOM SEMA3F SEMA6C SEPTIN10 SEPTIN5 SERINC2 SERPINE1 SERPINE3 SERPING1 SGMS1 SGPP1 SGPP2 SGSM1 SH2D3A SH2D4B SH3PXD2B SH3RF1 SH3YL1 SHANK1 SHANK3 SHB SHCBP1 SIPA1L2 SKA3 SKAP1 SLA SLAMF6 SLAMF7 SLC12A5 SLC1A1 SLC1A3 SLC1A5 SLC22A16 SLC22A4 SLC23A1 SLC25A21 SLC25A29 SLC26A7 SLC27A3 SLC29A1 SLC2A13 SLC2A4 SLC35G1 SLC38A11 SLC43A3 SLC4A1 SLC5A2 SLC6A8 SLC7A5 SMAD1 SMIM24 SMIM3 SMIM35 SMIM5 SMO SMOX SMPD3 SMTN SNAI1 SNCA SNX10 SOCS6 SORBS3 SORCS3 SORT1 SOWAHC SOX4 SOX6 SP140 SPAG5 SPARC SPC24 SPHK1 SPI1 SPIN3 SPMIP8 SPOCK2 SPP1 SPRED2 SPRY2 SPTA1 SPTB SRC SSTR3 ST6GAL1 ST8SIA5 STAMBPL1 STARD13 STIL STK17A STK32B STK4 STMN1 STXBP5 SUCLG2 SUGCT SYCE2 SYDE2 SYNGR1 TAL1 TANGO6 TANK TBC1D16 TC2N TCF7L2 TDRD15 TDRKH TEDC2 TENT5C TERT TES TEX9 TGFB1I1 THEM4 TICRR TIE1 TIGIT TINAGL1 TJP3 TK1 TLCD3B TLDC2 TMA7B TMEM121B TMEM169 TMEM201 TMEM217 TMEM232 TMEM273 TNFAIP2 TNFAIP8 TNFRSF21 TNFSF12 TNFSF12-TNFSF13 TNS1 TONSL TPK1 TPM2 TPRG1 TPX2 TRABD2A TRAF3IP3 TRH TRIM10 TRIM45 TRIM6 TRIM61 TRMT5 TROAP TRPC1 TRPM2 TRPM4 TRPS1 TSGA10 TSKU TSLIG1 TSPAN18 TST TTC12 TTC22 TTC39B TTC7B TTC9 TTK TTYH3 TUBA1B TUBB TUBB4B TVP23C-CDRT4 TYMS TYRO3 UBASH3B UBE2C UGT3A2 UHRF1 UMAD1 UNC79 USP43 USP44 UST VNN2 VOPP1 VPREB1 VSIG1 VSIG10 VWA5A VWCE VWF WASF1 WDFY3 WDR17 WDR62 WDR90 WNK3 WT1 XIRP1 XKR4 XKR9 XKRX YBX3 ZBED3 ZBP1 ZBTB38 ZBTB47 ZBTB8A ZC2HC1A ZC3HAV1L ZCCHC18 ZDBF2 ZFYVE28 ZMIZ1 ZNF208 ZNF284 ZNF285 ZNF385A ZNF423 ZNF483 ZNF502 ZNF521 ZNF532 ZNF540 ZNF563 ZNF618 ZNF695 ZNF70 ZNF703 ZNF704 ZNF730 ZNF80 ZNRF1 ZSWIM4 ZSWIM5

Column: Supplementary_Data3.xlsx-Supplementary_Data_S1-Unnamed_2
Genes (1018): ABCA10 ABCA13 ABCA5 ABCB1 ABCD2 ABLIM1 ABTB2 ACKR2 ADA ADAM11 ADAMTS7 ADCY6 ADGRG3 ADM ADPRHL1 AGL AGMAT AHDC1 AHSP AIG1 AIM2 AKAP5 AKAP6 AKNAD1 ALAS2 AMDHD1 AMH AMOTL1 ANK3 ANKEF1 ANKRD13B ANKRD31 ANKRD44 ANKRD49 ANKRD50 ANKRD55 ANLN AOX1 APC2 APCDD1 APOC1 AQP1 AQP3 ARHGAP23 ARHGAP29 ARHGAP33 ARHGEF17 ARHGEF40 ARL14 ARL4A ARL6 ARL9 ARSD ARSG ART4 ARVCF ASAH2 ASAH2B ASAP2 ASB14 ASNS ASPM ATAT1 ATF3 ATG9B ATN1 ATP2A1 AUNIP AURKB AUTS2 AZU1 B3GNT5 B4GALT6 BAALC BAG2 BAHCC1 BBS12 BCAM BCL2A1 BCL7A BEX2 BEX5 BIN2 BIRC3 BMP1 BMP2 BMPR1A BPI BRCA1 BTBD3 BTLA BUB1B BYSL C1QA C1QB C1QTNF4 C20orf96 C21orf58 C2orf15 C5orf63 CA1 CACNB3 CADM1 CAMK2N1 CAPN11 CAPN12 CAPSL CARMIL1 CASKIN2 CASTOR2 CATSPERH CBFA2T3 CBX2 CBX7 CCDC102B CCDC110 CCDC150 CCDC152 CCDC88A CCDC9B CCN2 CCNA2 CCNB2 CCNE2 CCNJL CCR6 CCR7 CCR9 CCSER1 CD109 CD177 CD19 CD274 CD34 CD48 CDC25A CDC25C CDC42SE2 CDC45 CDC6 CDCA2 CDCA3 CDCA5 CDCA7 CDCA8 CDK18 CDK2AP1 CDK6 CDK9 CDKN1A CDT1 CEACAM6 CEACAM8 CEL CELSR2 CENPF CENPI CENPM CENPU CENPW CEP120 CEP15 CEP295NL CEP85L CERCAM CFAP251 CFAP58 CHAF1B CHDH CHEK1 CHMP7 CIT CKAP2L CLEC11A CLEC14A CLIP2 CLIP4 CLNK CLSPN CMBL CNRIP1 CNTLN COL5A1 COL7A1 CORO6 COTL1 CPEB1 CPM CPNE2 CPNE7 CPXM1 CRB3 CREBL2 CRISPLD1 CRLF1 CRLF2 CSF3R CSNK1G3 CSRP2 CTDSPL CTNNAL1 CTSE CTSG CUEDC1 CUX1 CXCR5 CYB561D2 CYFIP1 CYGB CYP2J2 CYP2U1 CYP4F3 CYTL1 DAGLB DBN1 DDAH2 DDIT4L DDO DEFA3 DENND2C DENND2D DEPDC1B DEPP1 DIAPH3 DIPK1A DIPK1B DKK3 DLC1 DLEC1 DLG4 DLGAP2 DNAH8 DNAJC24 DNM1 DNMT3B DNTT DOCK1 DOK3 DOT1L DPEP1 DPYSL3 DRC11 DRC2 DRC7 DSCC1 DTD1 DTL DTWD2 DUSP6 DYRK3 DYSF E2F1 E2F2 E2F7 E2F8 EBF1 ECM1 EFNB1 EFR3B EGFL7 ELANE EMID1 EMILIN1 EML4 EML5 EMP1 ENDOU ENG ENPP1 ENPP5 ENTREP3 EPB42 EPCAM EPDR1 EPHA4 EPHB3 EPHB4 EPHX1 EPS8L2 EPX ERFE ERG ESPL1 ETS1 ETS2 ETV5 EXO1 EYA2 F2RL3 FADS1 FADS2 FAM20C FAM227B FANCI FAS FASN FAXDC2 FBXO2 FBXO43 FCMR FCRL3 FERMT2 FES FGD1 FHL1 FLACC1 FLT3 FMO4 FOSL1 FOXM1 FPGS FRMD4B FRMPD3 FSCN1 FUT4 FZD1 GAB1 GAB2 GAD1 GADL1 GAL3ST4 GALNT10 GALNT11 GALNT14 GAPDH GAS2L3 GAS7 GATA1 GDF7 GFI1 GFI1B GIN1 GINS2 GINS3 GIPR GJC1 GLIPR1L2 GLS2 GMPR GNA12 GNA15 GNAO1 GPC2 GPR137C GPR15 GPR157 GPR173 GPR176 GPR183 GPR55 GPR65 GPRC5C GPRIN1 GPSM1 GPX1 GRAP2 GRB10 GRID2IP GRIK5 GSN GTF2IRD1 GTSE1 GUCY1A1 GUCY1B1 GYPA GYPB H1-0 H1-5 H1-6 H2AC11 H2AC12 H2AC13 H2AC14 H2AC17 H2AC25 H2AX H2BC12 H2BC13 H2BC14 H2BC17 H2BC21 H3C10 H3C12 H3C2 H3C3 H3C7 H3C8 H4C1 H4C15 H4C9 HABP4 HACD1 HAP1 HASPIN HBA1 HBA2 HBB HBD HBEGF HBG2 HBM HCAR3 HGF HHIP HJURP HKDC1 HLX HMGA2 HMHB1 HMOX2 HOOK1 HOXB2 HOXB7 HRH2 HROB HSPA12A HSPB1 HSPG2 HTRA3 ICAM4 IFIT1B IFITM3 IGF2BP2 IGFBP7 IGIP IGLL1 IGSF3 IKZF3 IL17RB IL17RC IL1B IL23A IL27RA IL3RA IL4R IL5RA IL7 INKA1 INSR IQGAP3 IQSEC2 ISCU ITGA3 ITGA5 ITGA9 ITSN1 JAG1 JAM3 JCAD JHY JUP KANK2 KAZALD1 KBTBD3 KCNJ2 KCNK17 KCNMB1 KCTD11 KCTD15 KDM7A KEL KIAA0408 KIF14 KIF15 KIF17 KIF18B KIF20A KIF21A KIF24 KIF26A KIF2C KIF3C KIF4A KIF5C KIF7 KIFC1 KLF1 KLHL27 KLHL32 KLHL34 KREMEN1 LAMA3 LAMB2 LAT2 LCN2 LCN6 LDLR LGALS9 LGR5 LHFPL6 LILRA2 LILRB2 LIPC LMO2 LOC102723996 LRP3 LRP4 LRP5 LRRC14B LRRC3B LRRC69 LRRIQ3 LRRK1 LTBR LTF MACROH2A1 MAML3 MAP1A MAP1S MAP2K3 MAP9 MARVELD1 MATCAP1 MBOAT2 MBOAT7 MCEE MCEMP1 MCM10 MCM2 MCM4 MCM7 MDFIC MDK ME3 MED12L MEF2D MELK MELTF METTL18 MEX3A MFAP2 MFSD2B MGAM MGAT5B MGST2 MICALL2 MICU3 MID2 MINDY4 MITD1 MKI67 MLC1 MLXIP MMP25 MMP8 MMP9 MN1 MOCS2 MPIG6B MPO MPP1 MPST MPZL3 MSC MSH5 MSRB3 MSX1 MTCL2 MTCL3 MTSS2 MUC4 MXD3 MYB MYBL2 MYCN MYL4 MYL6B MYLK MYO10 MYO15B MYO18B MYO1D MYO5C NACA2 NAP1L2 NAP1L3 NAV1 NBR1 NCAPG NCAPH NCF4 NCK2 NCR3 NDFIP1 NDST1 NECTIN2 NEDD4 NEFL NEGR1 NEK11 NEU4 NEURL1B NEXMIF NFE2 NFE2L3 NFIC NFIX NHSL1 NHSL3 NID2 NMRK1 NOS1AP NPPC NPR1 NPR3 NPY NR6A1 NREP NRM NRP1 NRXN2 NRXN3 NSMCE3 NT5DC2 NUGGC NUSAP1 NYNRIN OLFM4 OPRK1 OR2B6 ORC1 ORC6 OSBP2 OSGEPL1 OSTM1 OTUD7B OXNAD1 P2RX1 P2RY10 P4HA2 PACRG PACSIN3 PAIP2B PAK3 PALD1 PALM PANX2 PARVA PATJ PCDHB14 PCDHGA11 PCDHGC4 PCDHGC5 PCED1B PCGF5 PCLAF PDCD4 PDE8B PDGFA PDLIM5 PDLIM7 PERP PGLYRP1 PGPEP1 PHETA2 PHLPP1 PIMREG PIP4K2A PIP4K2C PKD2 PKIA PKLR PKMYT1 PKN3 PLA2G15 PLAAT2 PLAAT3 PLAAT4 PLAU PLCD3 PLCE1 PLCXD1 PLEKHA1 PLEKHB1 PLEKHG4B PLK1 PLLP PLVAP PLXNB1 PLXNB2 PLXND1 POC1A POF1B POLE POLE2 POLQ POU5F1B PPFIBP2 PPM1H PPP1R2C PPP1R3G PPT2 PRAM1 PRC1 PRG2 PRKN PROM1 PROSER2 PRR11 PRRC2A PRRT4 PRSS16 PRSS57 PRTN3 PRUNE2 PSD3 PSMA8 PTGES3L PTGES3L-AARSD1 PTK7 PTPN14 PTPN22 PTPRE PTPRF PXDN PXMP2 PYROXD1 QPRT RAB13 RAB17 RAB29 RAB39B RAB3IL1 RAC3 RAD51 RAD54L RADIL RADX RAG1 RAG2 RAP1GAP RAPGEF3 RASD1 RASGRP1 RASGRP3 RASSF10 RASSF6 RBL2 RBMS2 RCAN3 RECQL4 REDIC1 REXO5 RGPD4 RGS12 RGS7 RHAG RHBDF1 RHCE RIBC2 RIC3 RIGI RILP RINL RIPOR3 RLN2 RMDN2 RNF32 RORA RPS6KA6 RRM2 RTKN RTP5 RUSC2 RWDD2A RYR3 S100A1 SAMD12 SAMD3 SAPCD1 SCARB1 SCARF1 SCCPDH SCD5 SCHIP1 SCIN SCML2 SCN1B SDC2 SDHAF3 SDR16C5 SDR42E1 SDR42E2 SEC11C SEC14L4 SEL1L3 SELENBP1 SELENOM SEMA3F SEMA6C SEPTIN10 SEPTIN5 SERINC2 SERPINE1 SERPINE3 SERPING1 SGMS1 SGPP1 SGPP2 SGSM1 SH2D3A SH2D4B SH3PXD2B SH3RF1 SH3YL1 SHANK1 SHANK3 SHB SHCBP1 SIPA1L2 SKA3 SKAP1 SLA SLAMF6 SLAMF7 SLC12A5 SLC1A1 SLC1A3 SLC1A5 SLC22A16 SLC22A4 SLC23A1 SLC25A21 SLC25A29 SLC26A7 SLC27A3 SLC29A1 SLC2A13 SLC2A4 SLC35G1 SLC38A11 SLC43A3 SLC4A1 SLC5A2 SLC6A8 SLC7A5 SMAD1 SMIM24 SMIM3 SMIM35 SMIM5 SMO SMOX SMPD3 SMTN SNAI1 SNCA SNX10 SOCS6 SORBS3 SORCS3 SORT1 SOWAHC SOX4 SOX6 SP140 SPAG5 SPARC SPC24 SPHK1 SPI1 SPIN3 SPMIP8 SPOCK2 SPP1 SPRED2 SPRY2 SPTA1 SPTB SRC SSTR3 ST6GAL1 ST8SIA5 STAMBPL1 STARD13 STIL STK17A STK32B STK4 STMN1 STXBP5 SUCLG2 SUGCT SYCE2 SYDE2 SYNGR1 TAL1 TANGO6 TANK TBC1D16 TC2N TCF7L2 TDRD15 TDRKH TEDC2 TENT5C TERT TES TEX9 TGFB1I1 THEM4 TICRR TIE1 TIGIT TINAGL1 TJP3 TK1 TLCD3B TLDC2 TMA7B TMEM121B TMEM169 TMEM201 TMEM217 TMEM232 TMEM273 TNFAIP2 TNFAIP8 TNFRSF21 TNFSF12 TNFSF12-TNFSF13 TNS1 TONSL TPK1 TPM2 TPRG1 TPX2 TRAF3IP3 TRH TRIM10 TRIM45 TRIM6 TRIM61 TRMT5 TROAP TRPC1 TRPM2 TRPM4 TRPS1 TSGA10 TSKU TSLIG1 TSPAN18 TST TTC12 TTC22 TTC39B TTC7B TTC9 TTK TTYH3 TUBA1B TUBB TUBB4B TVP23C-CDRT4 TYMS TYRO3 UBASH3B UBE2C UGT3A2 UHRF1 UMAD1 UNC79 USP43 USP44 UST VNN2 VOPP1 VPREB1 VSIG1 VSIG10 VWA5A VWCE VWF WASF1 WDFY3 WDR17 WDR62 WDR90 WNK3 WT1 XIRP1 XKR4 XKR9 XKRX YBX3 ZBED3 ZBP1 ZBTB38 ZBTB47 ZBTB8A ZC2HC1A ZC3HAV1L ZCCHC18 ZDBF2 ZFYVE28 ZMIZ1 ZNF208 ZNF284 ZNF285 ZNF385A ZNF423 ZNF483 ZNF502 ZNF521 ZNF532 ZNF540 ZNF563 ZNF618 ZNF695 ZNF70 ZNF703 ZNF704 ZNF730 ZNF80 ZNRF1 ZSWIM4 ZSWIM5

Column: Supplementary_Data4.xlsx-All_differentially_expressed_ge-Unnamed_1
Genes (148): ADGRA2 ADSS2 AFF4 AHRR ALDH3B1 ALG9 ANKRD54 ANO2 APBB1IP ATP12A ATP1A2 ATP2B3 BAX BCL7C CALCR CAMK2B CAPN6 CCDC85A CCN5 CDC14A CECR2 CEP170B CMA1 COMT CRTAC1 CRYBB3 CST7 CUL7 CYBA CYP26B1 CYP2W1 CYP46A1 DAZL DDHD2 DIS3 DNAH9 DNMT3B DSP EBF4 ECHDC1 EDEM2 ELN EML1 F7 FGFR2 FNIP2 FOXC1 FXYD5 G2E3 GAL GIPR GPRC5A GRHL2 GYG2 HACD3 HAUS4 HGF HOXA11 HOXA9 HOXC8 HS3ST1 HSD17B2 IFT74 INSRR IPO5 ITGAL KCNH4 KCNQ2 LAMB4 LTK MAOB MAP2K4 MAP3K4 MCCC1 MCOLN3 MEF2A MEOX1 MFNG MPPED2 MRPL28 MRPL43 MSL3 MTREX MYH7 NEDD4L NRCAM NRP1 NSUN2 NUP50 OR1I1 PAX7 PDS5B PFN2 PHKA1 PIK3C2A PITPNM3 PITX1 PKP1 PLEKHH3 PLXNA2 PPP1R13B PTPN3 PTPN4 RAB27B RABGAP1 RNF19A RUFY3 SCARF1 SEC22C SEMA3A SEMA3C SEMA5B SH2D2A SIRT2 SLC17A6 SLC26A4 SLC39A9 SLC4A4 SLC9A3 SNAP91 SNX10 SPATA20 SPEN SPI1 ST3GAL6 STK10 SYDE2 SYT13 TAB2 TAC1 TACC3 TBPL1 TESC TMED1 TMEM40 TNIP3 TNS1 TP63 TPD52 TRAF5 TRIB2 TRPC7 TRPM7 WNK1 YAF2 ZIC2 ZNF264 ZNF416

Column: Supplementary_Data4.xlsx-All_differentially_expressed_ge-Unnamed_3
Genes (150): ADGRA2 ADSS2 AFF4 AHRR ALDH3B1 ALG9 ANKRD54 ANO2 APBB1IP ATP12A ATP1A2 ATP2B3 BAX BCL7C CALCR CAMK2B CAPN6 CCDC85A CCN5 CDC14A CECR2 CEP170B CMA1 COMT CRTAC1 CRYBB3 CST7 CUL7 CYBA CYP26B1 CYP2W1 CYP46A1 DAZL DDHD2 DIS3 DNAH9 DNMT3B DSP EBF4 ECHDC1 EDEM2 ELN EML1 F7 FGFR2 FNIP2 FOXC1 FXYD5 G2E3 GAL GIPR GPRC5A GRHL2 GYG2 HACD3 HAUS4 HGF HOXA11 HOXA9 HOXC8 HS3ST1 HSD17B2 IFT74 INSRR IPO5 ITGAL KCNH4 KCNQ2 LAMB4 LTK MAOB MAP2K4 MAP3K4 MCCC1 MCOLN3 MEF2A MEOX1 MFNG MMP24-AS1-EDEM2 MPPED2 MRPL28 MRPL43 MSL3 MTREX MYH7 NEDD4L NRCAM NRP1 NSUN2 NUP50 OR1I1 PAX7 PDS5B PFN2 PHKA1 PIK3C2A PITPNM3 PITX1 PKP1 PLEKHH3 PLXNA2 PPP1R13B PTPN3 PTPN4 RAB27B RABGAP1 RNF19A RUFY3 SCARF1 SEC22C SEMA3A SEMA3C SEMA5B SH2D2A SIRT2 SLC17A6 SLC26A4 SLC39A9 SLC4A4 SLC9A3 SNAP91 SNX10 SPATA20 SPEN SPI1 ST3GAL6 STK10 SYDE2 SYT13 TAB2 TAC1 TACC3 TBPL1 TESC TMED1 TMEM40 TNIP3 TNS1 TP63 TPD52 TPD52-MRPS28 TRAF5 TRIB2 TRPC7 TRPM7 WNK1 YAF2 ZIC2 ZNF264 ZNF416

Column: Supplementary_Data5.xlsx-Common_genes_between_DEG_and_su-Unnamed_1; Supplementary_Data5.xlsx-Common_genes_between_DEG_and_su-Unnamed_3
Genes (9): DNMT3B GIPR HGF NRP1 SCARF1 SNX10 SPI1 SYDE2 TNS1
